Paper: PMC2913696
Gene lists read by software from the paper's tables and supplementary files (Rummagene). Names were converted to human gene symbols, whatever the organism studied; row order is not kept.

Column: v1.xml-Table_II-Location
Genes (14): BATF, BBS9, CD200R1L, CETP, CLVS1, CPA6, CSMD3, FBN3, ITGAM, LMF1, PAPPA, PSRC1, TAS2R50, WNT7A

Column: v1.xml-Table_II-Gene1
Genes (6): CHDH, EYA1, FTO, PPP1R12A, PRDM16, TG
